Source: Rummagene, which extracts columns of genes from supplementary tables. Genes are given as human symbols even where the study used another organism, and not in the table's order.

Genes (1417): AARSD1, ABHD14B, ABL1, ACAA1, ACAN, ACE2, ACOX1, ACP5, ACP6, ACTA2, ACTN4, ACVRL1, ACY1, ADA, ADA2, ADAM15, ADAM22, ADAM23, ADAM8, ADAMTS13, ADAMTS15, ADAMTS16, ADAMTS8, ADCYAP1R1, ADGRB3, ADGRE2, ADGRE5, ADGRG1, ADGRG2, ADH4, ADM, AFP, AGER, AGR2, AGR3, AGRN, AGRP, AGXT, AHCY, AHSP, AIF1, AIFM1, AK1, AKR1B1, AKR1C4, AKT1S1, AKT3, ALCAM, ALDH1A1, ALDH3A1, ALPP, AMBN, AMBP, AMFR, AMIGO2, AMN, AMY2A, AMY2B, ANG, ANGPT1, ANGPT2, ANGPTL1, ANGPTL2, ANGPTL3, ANGPTL4, ANGPTL7, ANKRD54, ANPEP, ANXA10, ANXA11, ANXA3, ANXA4, ANXA5, AOC1, AOC3, APBB1IP, APEX1, APLP1, APOH, APOM, APP, APRT, AREG, ARG1, ARHGAP1, ARHGAP25, ARHGEF12, ARID4B, ARNT, ARSA, ARSB, ART3, ARTN, ASAH2, ASGR1, ATF2, ATG4A, ATOX1, ATP5IF1, ATP5PO, ATP6AP2, ATP6V1D, ATP6V1F, ATXN10, AXIN1, AXL, AZU1, B4GALT1, B4GAT1, BACH1, BAG3, BAG6, BAIAP2, BAMBI, BANK1, BAX, BCAM, BCAN, BCL2L11, BCR, BGN, BID, BIN2, BIRC2, BLMH, BLVRB, BMP4, BMP6, BOC, BRK1, BSG, BST1, BST2, BTC, BTN2A1, BTN3A2, C19orf12, C1QA, C1QTNF1, C2, C2CD2L, C4BPB, CA1, CA11, CA12, CA13, CA14, CA2, CA3, CA4, CA6, CA9, CALB1, CALB2, CALCA, CALCOCO1, CAMKK1, CANT1, CAPG, CARHSP1, CASP1, CASP10, CASP2, CASP3, CASP8, CBLIF, CBLN4, CC2D1A, CCDC80, CCL11, CCL13, CCL14, CCL15, CCL16, CCL17, CCL18, CCL19, CCL2, CCL20, CCL21, CCL22, CCL23, CCL24, CCL25, CCL26, CCL27, CCL28, CCL3, CCL4, CCL5, CCL7, CCL8, CCN1, CCN2, CCN3, CCN4, CCN5, CCS, CCT5, CD109, CD14, CD160, CD163, CD164, CD177, CD1C, CD200, CD200R1, CD207, CD209, CD22, CD244, CD27, CD274, CD276, CD28, CD2AP, CD300C, CD300E, CD300LF, CD300LG, CD302, CD33, CD34, CD38, CD4, CD40, CD40LG, CD46, CD48, CD5, CD55, CD58, CD59, CD6, CD63, CD69, CD70, CD74, CD79B, CD83, CD84, CD8A, CD93, CD99, CD99L2, CDC27, CDC37, CDCP1, CDH1, CDH15, CDH17, CDH2, CDH3, CDH5, CDH6, CDHR1, CDHR2, CDHR5, CDKN1A, CDKN2D, CDNF, CDON, CDSN, CEACAM1, CEACAM21, CEACAM3, CEBPB, CELA3A, CEP164, CEP20, CEP43, CEP85, CERT1, CES1, CES2, CES3, CETN2, CFC1, CGA, CGREF1, CHAC2, CHGB, CHI3L1, CHIT1, CHL1, CHMP1A, CHRDL1, CHRDL2, CIAPIN1, CKAP4, CLC, CLEC10A, CLEC11A, CLEC14A, CLEC1A, CLEC1B, CLEC4A, CLEC4C, CLEC4D, CLEC4G, CLEC5A, CLEC6A, CLEC7A, CLIP2, CLMP, CLPP, CLPS, CLSPN, CLSTN1, CLSTN2, CLTA, CLUL1, CNDP1, CNPY2, CNPY4, CNST, CNTN1, CNTN2, CNTN3, CNTN4, CNTN5, CNTNAP2, COL18A1, COL1A1, COL4A1, COL6A3, COL9A1, COLEC12, COMP, COPE, CORO1A, COX5B, CPA1, CPA2, CPB1, CPE, CPM, CPPED1, CPVL, CPXM1, CR2, CRACR2A, CRADD, CREG1, CRELD2, CRH, CRHBP, CRIM1, CRIP2, CRIPTO, CRISP2, CRKL, CRLF1, CRNN, CRTAC1, CRTAM, CSF1, CSF2RA, CSF3, CST3, CST5, CST6, CST7, CSTB, CTF1, CTRB1, CTRC, CTSB, CTSC, CTSD, CTSF, CTSL, CTSO, CTSS, CTSV, CTSZ, CX3CL1, CXADR, CXCL1, CXCL10, CXCL11, CXCL12, CXCL13, CXCL14, CXCL16, CXCL17, CXCL3, CXCL5, CXCL6, CXCL8, CXCL9, DAB2, DAG1, DAPP1, DARS1, DBI, DBNL, DCBLD2, DCN, DCTN1, DCTN2, DCTN6, DCTPP1, DCXR, DDAH1, DDC, DDR1, DECR1, DFFA, DGKZ, DIABLO, DKK1, DKK3, DKK4, DKKL1, DLK1, DLL1, DNAJA2, DNAJB1, DNAJB8, DNER, DNMBP, DNPH1, DOK2, DPEP1, DPEP2, DPP10, DPP4, DPP6, DPP7, DPY30, DRAXIN, DRG2, DSC2, DSG2, DSG3, DSG4, DTX3, DUOX2, DUSP3, EBAG9, ECE1, EDA2R, EDAR, EFEMP1, EFNA1, EFNA4, EGF, EGFL7, EGFR, EGLN1, EIF4B, EIF4EBP1, EIF4G1, EIF5A, ELOA, ENAH, ENG, ENO1, ENO2, ENPP2, ENPP5, ENPP7, ENTPD2, ENTPD5, ENTPD6, EPCAM, EPHA1, EPHA10, EPHB4, EPHB6, EPHX2, EPO, EPS8L2, ERBB2, ERBB3, ERBB4, ERBIN, EREG, ERP44, ESAM, ESM1, EZR, F11R, F2R, F3, F7, F9, FABP1, FABP2, FABP4, FABP5, FABP6, FABP9, FADD, FAM3B, FAM3C, FAP, FAS, FASLG, FBP1, FCAR, FCER2, FCGR2A, FCGR2B, FCGR3B, FCN2, FCRL1, FCRL2, FCRL3, FCRL5, FCRL6, FCRLB, FEN1, FES, FETUB, FGF19, FGF2, FGF21, FGF23, FGF5, FGFBP1, FGFR2, FGR, FHIT, FIS1, FKBP1B, FKBP4, FKBP5, FKBP7, FLI1, FLRT2, FLT1, FLT3, FLT3LG, FLT4, FMNL1, FMR1, FOLR1, FOLR2, FOLR3, FOSB, FOXO1, FOXO3, FRZB, FST, FSTL3, FUCA1, FURIN, FUS, FUT8, FXN, FXYD5, FYB1, GAL, GALNT10, GALNT2, GALNT3, GALNT7, GAS6, GBP2, GBP4, GCG, GCNT1, GDF15, GDF2, GDNF, GFAP, GFER, GFOD2, GFRA1, GFRA2, GFRA3, GGA1, GGH, GGT1, GGT5, GH1, GH2, GHRHR, GHRL, GKN1, GLB1, GLO1, GLOD4, GLRX, GLT8D2, GMPR, GNE, GNLY, GOLM2, GOPC, GP1BA, GP6, GPA33, GPC1, GPC5, GPKOW, GPNMB, GPR37, GRAP2, GRK5, GRPEL1, GSAP, GSTA1, GSTA3, GSTP1, GUCA2A, GUSB, GYS1, GZMA, GZMB, GZMH, HAGH, HAO1, HARS1, HAVCR1, HAVCR2, HBEGF, HBQ1, HCLS1, HDGF, HEBP1, HEXIM1, HGF, HGS, HK2, HLA-DRA, HLA-E, HMBS, HMOX1, HMOX2, HNMT, HPCAL1, HPGDS, HS3ST3B1, HS6ST1, HSD11B1, HSP90B1, HSPA1A, HSPB1, HSPB6, HSPG2, HTRA2, HYAL1, HYOU1, ICA1, ICAM1, ICAM2, ICAM3, ICAM4, ICAM5, ICOSLG, IDI2, IDS, IDUA, IFNG, IFNGR1, IFNGR2, IFNL1, IFNLR1, IGF1R, IGF2R, IGFBP1, IGFBP2, IGFBP3, IGFBP4, IGFBP6, IGFBP7, IGFBPL1, IGSF3, IGSF8, IKBKG, IKZF2, IL10, IL10RA, IL10RB, IL11, IL12B, IL12RB1, IL13, IL13RA1, IL15, IL15RA, IL16, IL17A, IL17D, IL17F, IL17RA, IL17RB, IL18, IL18BP, IL18R1, IL18RAP, IL19, IL1A, IL1B, IL1R1, IL1R2, IL1RAP, IL1RN, IL2, IL20, IL20RA, IL22RA1, IL24, IL2RA, IL2RB, IL32, IL33, IL33R, IL34, IL36R, IL3RA, IL4, IL4R, IL5, IL5RA, IL6, IL6R, IL6ST, IL7, IL7R, ILKAP, IMPA1, ING1, INHBC, INPP1, INPPL1, IPCEF1, IQGAP2, IRAK1, IRAK4, ISLR2, ISM1, ITGA11, ITGA5, ITGA6, ITGAM, ITGAV, ITGB1, ITGB1BP1, ITGB2, ITGB5, ITGB6, ITGB7, ITIH3, ITM2A, IVD, JAM2, JCHAIN, JUN, KAZALD1, KCNIP4, KDR, KEL, KIFBP, KIR2DL3, KIR3DL1, KIRREL2, KIT, KITLG, KLB, KLK1, KLK10, KLK11, KLK12, KLK13, KLK14, KLK4, KLK6, KLK8, KLRB1, KLRD1, KRT14, KRT18, KRT19, KRT5, KYAT1, KYNU, L1CAM, LACTB2, LAG3, LAIR1, LAIR2, LAMA4, LAMP2, LAMP3, LAP3, LAT, LAT2, LAYN, LBP, LBR, LCN2, LDLR, LEFTY2, LEP, LEPR, LGALS1, LGALS3, LGALS4, LGALS8, LGALS9, LGMN, LHB, LHPP, LIF, LIFR, LILRA2, LILRA5, LILRB1, LILRB2, LILRB4, LILRB5, LPCAT2, LPL, LPO, LRIG1, LRP1, LRP11, LRPAP1, LRRC25, LRRN1, LSM1, LSP1, LTA, LTA4H, LTBP2, LTBP3, LTBR, LTO1, LXN, LY6D, LY75, LY9, LY96, LYAR, LYN, LYPD1, LYPD3, LYPD8, MAD1L1, MAEA, MAGED1, MANF, MANSC1, MAP2K6, MAP3K5, MAP4K5, MAPK9, MAPT, MARCO, MASP1, MATN2, MATN3, MAVS, MAX, MB, MCAM, MCFD2, MDGA1, MDK, MED18, MEGF10, MEGF9, MEP1B, MEPE, MERTK, MESD, MET, METAP1, METAP1D, METAP2, MFAP3, MFGE8, MGLL, MGMT, MIA, MIF, MILR1, MITD1, MLN, MME, MMP1, MMP10, MMP12, MMP13, MMP3, MMP7, MMP8, MMP9, MNDA, MOG, MPHOSPH8, MPI, MPIG6B, MPO, MRPL46, MSLN, MSR1, MSRA, MSTN, MTPN, MUC13, MUC16, MVK, MYO9B, MYOC, MZB1, MZT1, NAAA, NADK, NAMPT, NBL1, NBN, NCAM1, NCAM2, NCAN, NCF2, NCK2, NCLN, NCR1, NCS1, NDRG1, NDUFS6, NECTIN2, NECTIN4, NEFL, NELL1, NELL2, NFASC, NFATC1, NFATC3, NFKBIE, NGF, NID1, NID2, NINJ1, NME3, NMNAT1, NOMO1, NOS1, NOS3, NOTCH1, NOTCH3, NPDC1, NPPB, NPPC, NPTN, NPTX1, NPTXR, NPY, NRCAM, NRP1, NRP2, NRTN, NSFL1C, NT5C3A, NT5E, NTF3, NTF4, NTRK2, NTRK3, NUB1, NUCB2, NUDC, NUDT2, NUDT5, NXPH1, OBP2B, ODAM, OGFR, OGN, OLR1, OMD, OMG, OPTC, OSCAR, OSM, OSMR, OXT, P4HB, PADI2, PADI4, PAEP, PAG1, PAK4, PAM, PAMR1, PAPPA, PARK7, PARP1, PBLD, PCDH1, PCDH17, PCSK9, PDCD1, PDCD1LG2, PDCD5, PDCD6, PDGFA, PDGFB, PDGFC, PDGFRA, PDGFRB, PDLIM7, PDP1, PEAR1, PEBP1, PECAM1, PFDN2, PFKFB2, PGF, PGLYRP1, PHOSPHO1, PIGR, PIK3AP1, PIK3IP1, PILRA, PILRB, PKLR, PLA2G10, PLA2G15, PLA2G1B, PLA2G2A, PLA2G4A, PLAT, PLAU, PLAUR, PLIN1, PLIN3, PLPBP, PLTP, PLXNA4, PLXNB2, PLXNB3, PM20D1, PMVK, PNLIPRP2, PNPT1, PODXL, PODXL2, POLR2F, PON2, PON3, PPCDC, PPIB, PPM1A, PPME1, PPP1R12A, PPP1R2, PPP1R9B, PPP3R1, PPY, PQBP1, PRCP, PRDX1, PRDX3, PRDX5, PRDX6, PREB, PRELP, PRKAB1, PRKAR1A, PRKCQ, PRKRA, PRL, PROC, PROK1, PRSS2, PRSS27, PRSS8, PRTFDC1, PRTG, PRTN3, PSG1, PSIP1, PSMA1, PSMD9, PSME1, PSME2, PSMG3, PSPN, PSRC1, PTEN, PTGDS, PTH1R, PTK7, PTPN1, PTPN6, PTPRF, PTPRM, PTPRN2, PTPRS, PTS, PTX3, PVALB, PVR, PXN, QDPR, QPCT, RAB37, RAB6A, RAB6B, RABEPK, RABGAP1L, RAD23B, RANGAP1, RARRES1, RARRES2, RASA1, RASSF2, RBKS, RBP2, RBP5, REG1A, REG1B, REG4, RELT, REN, RET, RETN, RGMA, RGMB, RGS8, RHOC, RIGI, RILP, RNASE3, RNASET2, RNF41, ROBO1, ROBO2, ROR1, RP2, RRM2, RRM2B, RSPO1, RSPO3, RTBDN, RTN4R, RUVBL1, RWDD1, S100A11, S100A12, S100A16, S100A4, SAMD9L, SCAMP3, SCARA5, SCARB1, SCARB2, SCARF1, SCARF2, SCG2, SCG3, SCGB1A1, SCGB3A2, SCGN, SCLY, SCP2, SCRN1, SDC1, SDC4, SELE, SELP, SELPLG, SEMA3F, SEMA4C, SEMA4D, SEMA7A, SEPTIN9, SERPINA11, SERPINA12, SERPINA9, SERPINB1, SERPINB5, SERPINB6, SERPINB8, SERPINB9, SERPINE1, SESTD1, SETMAR, SEZ6L, SEZ6L2, SF3B4, SFRP1, SFTPA1, SFTPD, SH2B3, SH2D1A, SHMT1, SIAE, SIGLEC1, SIGLEC10, SIGLEC15, SIGLEC5, SIGLEC6, SIGLEC7, SIGLEC9, SIRPA, SIRPB1, SIRT2, SIRT5, SIT1, SKAP1, SKAP2, SLAMF1, SLAMF6, SLAMF7, SLAMF8, SLC16A1, SLC27A4, SLC39A14, SLC39A5, SLIT2, SLITRK2, SLITRK6, SMAD1, SMAD5, SMARCA2, SMOC1, SMOC2, SMPD1, SMPDL3A, SNAP23, SNAP29, SNCG, SNX9, SOD1, SOD2, SORCS2, SORD, SORT1, SOST, SPARC, SPARCL1, SPINK1, SPINK4, SPINK5, SPINK6, SPINT1, SPINT2, SPOCK1, SPON1, SPON2, SPP1, SPRY2, SRC, SRP14, SRPK2, SSB, SSC4D, SSC5D, ST3GAL1, ST6GAL1, STAMBP, STAT5B, STC1, STC2, STIP1, STK11, STK24, STX16, STX4, STX6, STX8, STXBP3, SUGT1, SULT1A1, SULT2A1, SUMF2, SUSD2, TACC3, TACSTD2, TAFA5, TANK, TARBP2, TBC1D17, TBC1D23, TBC1D5, TBCB, TBCC, TBL1X, TCL1A, TCL1B, TCN2, TDRKH, TEK, TFF1, TFF2, TFF3, TFPI, TFPI2, TFRC, TGFA, TGFB1, TGFBI, TGFBR2, TGFBR3, TGM2, THBD, THBS2, THBS4, THOP1, THY1, TIA1, TIE1, TIGAR, TIMD4, TIMP1, TIMP3, TIMP4, TINAGL1, TJAP1, TLR3, TMPRSS15, TMPRSS5, TMSB10, TNC, TNFAIP8, TNFRSF10A, TNFRSF10B, TNFRSF10C, TNFRSF11B, TNFRSF12A, TNFRSF13B, TNFRSF13C, TNFRSF14, TNFRSF19, TNFRSF1A, TNFRSF1B, TNFRSF21, TNFRSF4, TNFRSF6B, TNFRSF8, TNFRSF9, TNFSF10, TNFSF11, TNFSF12, TNFSF13, TNFSF14, TNNI3, TNR, TNXB, TP53, TP53INP1, TPMT, TPP1, TPPP3, TPSAB1, TPT1, TRAF2, TREM2, TREML2, TRIAP1, TRIM21, TRIM5, TSHB, TSLP, TSPAN1, TST, TXLNA, TXNDC15, TXNDC5, TXNRD1, TYMP, TYRO3, UBAC1, ULBP2, UMOD, USO1, USP8, UXS1, VAMP5, VASH1, VASN, VAT1, VCAM1, VCAN, VEGFA, VEGFC, VEGFD, VIM, VMO1, VNN2, VPS37A, VPS53, VSIG4, VSIR, VSTM1, VSTM2L, VTA1, VTCN1, VWA1, VWC2, VWF, WARS1, WAS, WASF1, WASF3, WFDC12, WFDC2, WFIKKN1, WFIKKN2, WIF1, WNT9A, WWP2, XCL1, XPNPEP2, XRCC4, YES1, YTHDF3, ZBTB16, ZBTB17
Column: ACEL-24-e70014-s015.xlsx-Sheet1-Table_S1

Genes (78): ADAM23, ADAMTS13, ADAMTS16, ADGRG2, AMBP, AMY2A, ART3, CA1, CA4, CCN5, CD164, CD1C, CD274, CD34, CDCP1, CDHR1, CDON, CHRDL1, CLEC4D, CNTN5, CNTNAP2, CPA1, CR2, CTSV, CXCL17, CXCL9, DKK4, DSG4, EDA2R, EGFR, FABP4, FASLG, FHIT, FOLR2, FSTL3, GDF15, GP1BA, HAVCR1, IGFBP2, IGFBP3, IL32, IL7R, ITGB6, KAZALD1, KIT, LAMP2, LAYN, LIF, LRRN1, LTBP2, MEGF10, MEGF9, MLN, MSTN, NEFL, OGN, PI3, PODXL2, PPY, PROK1, PTPN6, REG3A, RET, RGMA, RSPO3, SCARB2, SCARF2, SDC1, TNFRSF10B, TNFRSF13C, TNFRSF8, TNR, TNXB, TREM2, TSPAN1, UXS1, WFDC2, WNT9A
Column: ACEL-24-e70014-s018.xlsx-Sheet1-Table_S2

Genes (553): ABL1, ACAN, ACE2, ACP5, ACVRL1, ACY1, ADAMTS13, ADAMTS15, ADGRE2, ADM, AFP, AGER, AGR2, AGRP, AIF1, AK1, ALCAM, AMIGO2, AMN, ANG, ANGPT1, ANGPT2, ANGPTL3, ANGPTL4, ANXA5, APOM, APP, AREG, ARG1, ARSA, ARSB, ARTN, ASAH2, ASGR1, AZU1, BCAM, BCAN, BGN, BID, BMP6, BOC, BSG, BST1, BTC, C1QA, C2, CA1, CA13, CA2, CA3, CA4, CA6, CA9, CAMKK1, CAPG, CASP10, CASP2, CASP3, CCDC80, CCL11, CCL13, CCL14, CCL15, CCL16, CCL17, CCL18, CCL19, CCL2, CCL20, CCL21, CCL22, CCL23, CCL24, CCL25, CCL26, CCL27, CCL28, CCL3, CCL5, CCL7, CCL8, CD109, CD163, CD177, CD200, CD200R1, CD207, CD209, CD22, CD244, CD27, CD274, CD300C, CD33, CD38, CD4, CD40LG, CD48, CD55, CD59, CD63, CD70, CD83, CD84, CD93, CDC37, CDH1, CDH15, CDH2, CDH3, CDH5, CDH6, CDNF, CDON, CEBPB, CFC1, CGA, CHI3L1, CHIT1, CHL1, CHRDL1, CLC, CLEC11A, CLEC1B, CLEC7A, CNDP1, CNTN1, CNTN2, CNTN4, CNTN5, COL18A1, COLEC12, CPE, CRIPTO, CRLF1, CRTAM, CSF1, CSF3, CST3, CST5, CST6, CST7, CTF1, CTSB, CTSC, CTSD, CTSF, CTSS, CTSV, CTSZ, CX3CL1, CXCL1, CXCL10, CXCL11, CXCL12, CXCL13, CXCL16, CXCL3, CXCL5, CXCL6, CXCL9, DBNL, DCN, DCTN2, DCTPP1, DDC, DDR1, DIABLO, DKK1, DKK3, DKK4, DKKL1, DLL1, DNAJB1, DPP7, DSC2, DUSP3, ECE1, EDA2R, EDAR, EFEMP1, EFNA4, EGF, EGFR, EIF5A, ENG, ENO1, ENO2, ENPP7, ENTPD5, EPHA1, EPHA10, EPHB4, EPHB6, EPO, ERBB2, ERBB3, ERBB4, EREG, ESAM, ESM1, F3, F7, F9, FABP1, FABP5, FAM3B, FAP, FAS, FASLG, FCAR, FCER2, FCGR2A, FCGR2B, FCGR3B, FCN2, FCRL3, FETUB, FGF19, FGF2, FGF23, FGF5, FGFR2, FGR, FLRT2, FLT3, FLT3LG, FLT4, FRZB, FST, FSTL3, GCG, GDF15, GDF2, GDNF, GFAP, GFRA1, GFRA2, GFRA3, GH1, GHRL, GNLY, GP1BA, GP6, GPC5, GPNMB, GRAP2, GSTA3, GSTP1, GZMA, GZMB, GZMH, HAVCR2, HBEGF, HGF, HK2, HMOX2, HS6ST1, HSPA1A, HSPB1, HTRA2, ICAM1, ICAM2, ICAM3, ICAM5, ICOSLG, IDS, IDUA, IFNG, IFNGR1, IFNGR2, IFNL1, IGF1R, IGF2R, IGFBP1, IGFBP2, IGFBP3, IGFBP4, IGFBP6, IGFBP7, IL10, IL10RA, IL10RB, IL11, IL12B, IL12RB1, IL13, IL13RA1, IL15RA, IL16, IL17A, IL17D, IL17F, IL17RA, IL17RB, IL18BP, IL18R1, IL18RAP, IL19, IL1A, IL1B, IL1R1, IL1R2, IL1RAP, IL1RN, IL2, IL20, IL20RA, IL22RA1, IL24, IL2RA, IL33R, IL34, IL36R, IL3RA, IL4, IL4R, IL5, IL5RA, IL6R, IL6ST, IL7, IL7R, ING1, ISLR2, ITGAV, JAM2, JUN, KDR, KIT, KLK11, KLK12, KLK13, KLK14, KLK4, KLK6, KLK8, KRT18, KYNU, L1CAM, LAG3, LAYN, LBP, LCN2, LDLR, LEP, LEPR, LGALS3, LGALS4, LGALS8, LGALS9, LGMN, LIFR, LILRB1, LILRB2, LPO, LRP1, LRPAP1, LTA, LTA4H, LTBR, LY9, LYN, LYPD3, MAPK9, MAPT, MASP1, MATN2, MATN3, MB, MDK, MEPE, MET, METAP1, METAP2, MFGE8, MIA, MIF, MMP1, MMP10, MMP12, MMP13, MMP3, MMP7, MMP8, MMP9, MPO, MSLN, MSR1, MSTN, NAAA, NAMPT, NBL1, NCAM1, NCR1, NGF, NID1, NID2, NOTCH1, NOTCH3, NPPB, NRCAM, NRP1, NSFL1C, NTF3, NTF4, NTRK2, NTRK3, NXPH1, OLR1, OMD, OSM, P4HB, PAPPA, PARK7, PCSK9, PDCD1LG2, PDGFA, PDGFB, PDGFC, PDGFRA, PDGFRB, PEBP1, PECAM1, PGF, PGLYRP1, PIGR, PLA2G10, PLA2G1B, PLA2G2A, PLAT, PLAU, PLAUR, PLXNB2, PPIB, PPP3R1, PPY, PRDX1, PRDX5, PRDX6, PRKCQ, PRL, PROC, PROK1, PRSS2, PRSS27, PRTN3, PSMA1, PSME1, PSPN, PTEN, PTPN1, PTPN6, RARRES2, RASA1, REG1A, REG4, RELT, REN, RET, RETN, RGMA, RGMB, ROBO2, RSPO3, RTN4R, S100A12, S100A4, SCARB2, SCARF1, SCARF2, SELE, SELP, SERPINE1, SEZ6L2, SFRP1, SFTPD, SH2D1A, SIGLEC1, SIGLEC6, SIGLEC7, SIGLEC9, SIRPA, SIRT2, SLAMF6, SLAMF7, SMOC1, SMPDL3A, SOD1, SOD2, SORCS2, SOST, SPARC, SPARCL1, SPINT1, SPINT2, SPOCK1, SPON1, SPP1, SRC, STC1, STIP1, TACSTD2, TEK, TFF1, TFF2, TFF3, TFPI, TGFB1, TGFBI, TGFBR2, TGFBR3, THBS2, THBS4, TIE1, TIMP1, TIMP3, TMPRSS15, TNC, TNFRSF10A, TNFRSF10B, TNFRSF11B, TNFRSF12A, TNFRSF13B, TNFRSF13C, TNFRSF14, TNFRSF19, TNFRSF1A, TNFRSF1B, TNFRSF21, TNFRSF4, TNFRSF6B, TNFRSF8, TNFRSF9, TNFSF11, TNFSF12, TNFSF14, TNNI3, TP53, TPT1, TSLP, TYRO3, ULBP2, VCAM1, VEGFA, VEGFC, VTA1, VWF, WFIKKN1, WFIKKN2, WIF1, XCL1, YES1
Column: ACEL-24-e70014-s005.xlsx-Sheet1-Unnamed_6

Genes (161): ACAN, ADAMTS13, ADGRE2, ADM, AFP, AGRP, ALCAM, ANGPT2, ASAH2, ASGR1, BCAM, BCAN, BOC, CA2, CA3, CA6, CAPG, CCDC80, CCL11, CCL14, CCL15, CCL16, CCL18, CCL2, CCL23, CCL25, CCL27, CCL3, CCL7, CD200, CD27, CD300C, CD4, CD55, CD59, CD70, CD83, CDH1, CDH2, CDON, CHI3L1, CHIT1, CHRDL1, CLEC7A, CNDP1, CNTN2, COL18A1, CSF1, CST3, CST5, CTSB, CTSF, CTSV, CTSZ, CX3CL1, CXCL10, CXCL16, CXCL9, DCN, DCTPP1, DKK3, DKK4, DLL1, DSC2, EDA2R, EFEMP1, EFNA4, EGFR, EPHA1, ERBB3, ESAM, ESM1, F3, FABP1, FAS, FLT3LG, FSTL3, GDF15, GDNF, GFAP, GFRA1, GNLY, HAVCR2, IFNG, IFNGR1, IGF1R, IGFBP2, IGFBP3, IGFBP6, IGFBP7, IL10RB, IL15RA, IL16, IL18BP, IL1R2, IL36R, IL4R, IL5RA, JAM2, KDR, KIT, KLK11, KLK6, LAG3, LAYN, LCN2, LEPR, LGALS3, LGALS4, LGALS9, LILRB2, LPO, LRP1, LTA, LTA4H, MATN2, MATN3, MB, MMP12, MMP7, MSTN, NBL1, NOTCH3, PDGFRA, PGF, PLA2G10, PLAT, PLAU, PLAUR, PLXNB2, PPY, RARRES2, REG1A, REG4, RELT, REN, RET, RGMB, RSPO3, SFRP1, SIGLEC1, SMOC1, SOST, SPON1, SPP1, STC1, TFF1, TFF2, TFPI, TGFB1, TIMP1, TNFRSF10B, TNFRSF13B, TNFRSF19, TNFRSF1A, TNFRSF1B, TNFRSF21, TNFRSF6B, TNFRSF9, VCAM1, XCL1
Column: ACEL-24-e70014-s005.xlsx-Sheet1-Unnamed_7

Genes (9): CTSD, FBP1, FKBP4, MFAP5, MMP3, MTPN, PVR, SERPINB1, SERPINB9
Column: ACEL-24-e70014-s016.xlsx-Sheet1-Unnamed_2

Genes (443): ABCC1, ABCF1, ACADM, ACTN4, ACTR3, ADD3, ADSL, AHNAK, AIMP1, AK1, AKAP12, AKR1A1, ALDH1A2, ANP32A, ANP32B, ANXA1, ANXA11, ANXA2, ANXA3, ANXA7, AOC3, AP2A2, APCS, APEH, APEX1, API5, ARCN1, ARHGDIA, ARL6IP5, ARL8B, ARPC1B, ARPC2, ARPC3, ARPC4, ARPC5L, ASAH1, ASL, ATL3, ATP1A1, ATP2B4, ATP5F1A, ATP5F1B, ATP5F1C, ATP5PB, ATP5PO, ATP6V0D1, BCL2L13, BDH2, BGN, BLMH, C7, CALD1, CALR, CALU, CAP1, CAPG, CAPNS1, CARS1, CARS2, CAVIN1, CBR1, CBX3, CC2D1B, CD109, CD44, CD81, CD9, CDH13, CDK16, CDS2, CES2, CFH, CFHR2, CFI, CFL1, CHD4, CHID1, CHORDC1, CKAP4, CKB, CLIC1, CLIC5, CLPX, CLTA, CLTC, CLUH, CNN3, CNOT12, COL12A1, COL15A1, COL18A1, COL1A1, COL1A2, COL3A1, COL4A1, COL4A2, COL6A1, COL6A2, COL6A3, COMP, COPE, COPG1, CORO1B, CORO1C, CPNE1, CRIP2, CSE1L, CSRP1, CSTB, CTNNB1, CTSB, CTSZ, CYB5R3, CYRIB, DAG1, DARS2, DBN1, DCN, DDAH2, DDX39B, DECR1, DIP2B, DNAJC8, DPYSL2, DSTN, DUSP3, EEF1A1, EEF1B2, EEF1D, EEF1G, EHD4, EIF3A, EIF3B, EIF3C, EIF4A2, EIF4G1, EIF4H, ELAVL1, ENO3, EPM2AIP1, ERAP1, ERGIC1, ERH, ESYT1, ESYT2, FASN, FBL, FBLN1, FBLN5, FBN1, FERMT2, FH, FKBP3, FKBP4, FLNA, FLNB, FLNC, FUBP1, FUS, GANAB, GAPDH, GDI1, GDI2, GFPT1, GGCT, GGH, GLIPR2, GLOD4, GLRX3, GNAI2, GNB2, GOT1, GPI, GPX3, GRB2, GRHPR, HDGF, HEXA, HEXB, HINT1, HMGB1, HNRNPA1, HNRNPA2B1, HNRNPA3, HNRNPAB, HNRNPC, HNRNPD, HNRNPDL, HNRNPF, HNRNPH1, HNRNPH3, HNRNPK, HNRNPL, HNRNPR, HNRNPU, HP, HSPA8, HSPB1, HSPD1, HSPE1, HUWE1, ICAM1, IDH1, IL18, ILF3, ILK, IMMT, IMPA1, IMPDH2, IQGAP1, ISOC1, ITGAV, ITGB1, ITSN2, KANK2, KHSRP, KLC1, KPNA1, LAMA5, LAMB1, LAMB2, LAMC1, LAMP1, LAMTOR1, LAMTOR2, LARP7, LARS1, LASP1, LGALS3, LIMA1, LMNA, LMNB1, LMNB2, LNPEP, LPP, LRP1, LRPPRC, LRRC47, LSM3, LTA4H, LTBP2, LUM, MACROH2A1, MANF, MAP1B, MAPK1, MAPK14, MAPRE1, MARCKS, MATR3, MDH1, MESD, MFAP4, MFAP5, MFGE8, MTREX, MVP, MYADM, MYDGF, MYH10, MYH9, MYL6, MYLK, MYOF, NAA25, NACA, NARS1, NDRG1, NEO1, NES, NIBAN1, NID1, NME2, NNMT, NOL3, NONO, NPC2, NPEPPS, NPM1, NR3C1, NUCLEOLIN, NUDT2, NUP155, NUP85, NUP93, NUTF2, OPTN, OTUB1, P4HB, PABPN1, PACSIN2, PAFAH1B2, PAIP1, PARK7, PARVA, PCBP1, PCBP2, PCNA, PCOLCE, PDCD10, PDCD6IP, PDIA3, PDIA4, PDIA6, PDXK, PFDN2, PFDN4, PFKFB2, PFN2, PGK1, PGRMC1, PGRMC2, PHGDH, PIN1, PLEC, PLIN3, PLS3, PON2, POSTN, PPIB, PPIH, PRKRA, PRPF19, PRPF8, PSMD7, PTBP1, PTGES2, PTGIS, PYGL, RAB10, RBM3, REXO2, RNASET2, RNH1, RPL12, RPL13, RPL15, RPL18, RPL18A, RPL19, RPL21, RPL4, RPL5, RPL6, RPL7, RPL7A, RPN1, RPS13, RPS16, RPS18, RPS23, RPS3A, RRAS, RRBP1, RSU1, RTCB, S100A11, S100A16, SAFB, SART1, SCARB2, SCRN1, SDCBP, SEC22B, SEC31A, SERBP1, SERPINB1, SET, SF3A1, SF3B1, SF3B3, SFPQ, SH3BGRL3, SIAE, SLC25A24, SLC25A3, SLC44A2, SMC3, SND1, SNRNP200, SNRPD3, SNX6, SOD3, SORD, SPTAN1, SPTBN1, SRP72, SRSF1, SRSF2, SRSF3, SRSF7, SSB, STX7, SUB1, SUPT16H, SUPT5H, TAGLN2, TALDO1, TBCB, TFG, TGFBI, THUMPD1, TINAGL1, TKT, TLN1, TMOD3, TNC, TOLLIP, TOR1AIP1, TPD52L2, TPI1, TPM1, TPP1, TSN, TUBA1C, TUBA8, TUBB, TUBB2A, TUBB2B, TWF2, TXNDC12, TXNDC17, TXNDC5, UCHL3, UGDH, UPF2, UQCRC1, USO1, UTRN, VASP, VAT1, VBP1, VIM, VPS26A, WARS1, XPO1, XRCC5, XRCC6, YWHAB, YWHAH, YWHAQ, YWHAZ, ZYX
Column: ACEL-24-e70014-s016.xlsx-Sheet1-Unnamed_3

Genes (13): DCN, F3, GDF15, IGFBP2, IGFBP7, ITGAV, LTBP2, MFGE8, NEFL, PCDH1, PLAT, SCARB2, SOD2
Column: ACEL-24-e70014-s016.xlsx-Sheet1-Unnamed_6

Genes (5): CTSD, DCN, FKBP4, PPP1R12A, VCAM1
Column: ACEL-24-e70014-s016.xlsx-Sheet1-Unnamed_7

Genes (23): APCS, ASAH1, BCL2L13, EEF1B2, FBL, FBLN5, FLNC, GGCT, GLRX3, HNRNPA3, HNRNPU, HSPB1, LRRC47, NPM1, NUCLEOLIN, PRPF19, PSAP, SCARB2, SORD, SRSF3, SSB, TPP1, XRCC6
Column: ACEL-24-e70014-s016.xlsx-Sheet1-Unnamed_8

Genes (40): BMP4, CCN3, CSF1, CST3, DNER, EGFL7, EGFR, EPS8L2, FGF21, FGF23, FGF5, FGFR2, GDF15, GDNF, IGF1R, IGFBP1, IGFBP2, IGFBP3, IGFBP4, IGFBP6, IGFBP7, IGFBPL1, IL6, KDR, KIT, KITLG, LEFTY2, LTBP2, MEGF10, MEGF9, NRTN, NTF3, OGN, PDGFRA, PGF, PROK1, TFF1, TGFA, TGFB1, TIMP1
Column: ACEL-24-e70014-s003.xlsx-Sheet1-Age-associated_growth_factors_in_plasma_Of_the_96_measured_growth_factors_40_age-associated_growth_factors_in_plasma_are_shown

Genes (28): ADAM15, AMBP, ANGPTL1, CCN5, CLC, COLEC12, CRTAC1, CTSD, DCN, GP1BA, ICAM2, ITGB6, KAZALD1, KDR, MEGF9, MFAP5, MMP3, OGN, OMD, PI3, PRSS2, SDC1, SERPINB1, SERPINB9, SPP1, TNR, VCAM1, VWC2
Column: ACEL-24-e70014-s001.xlsx-Sheet1-Unnamed_2

Paper: PMC12151885 (part 1 of 2)
